Gene lists read by software from the paper's tables and supplementary files (Rummagene). Names were converted to human gene symbols, whatever the organism studied; row order is not kept.

Genes (196): AAAS ABCE1 ACLY ACTN4 ALDOA ALYREF ANXA2 AP1B1 AP1G1 AP2A1 AP2A2 AP2B1 AP2S1 ASS1 ATP1A1 ATP5F1A ATP5F1B ATP5F1C BMP2K C3orf38 CAD CANX CCT2 CCT4 CCT5 CCT6A CCT6B CCT7 CCT8 CLINT1 CLTA CLTB COPB2 COPG1 CORO1C CSE1L DAB2 DCAF7 DCD DDX19A DDX39B DNAJA2 DNAJB11 DNM2 DSP EIF3B EIF3C EIF3D EIF3E EIF3K EIF3L ENO1 EPN1 EPS15 ERGIC1 EZR FAM111B FASN FBXO11 FCHO2 FLNA FLNB FSCN1 GAK GANAB GART GCN1 GLE1 GLUD1 GOT2 GTF2I HIP1 HIP1R HNRNPA2B1 HRNR HSP90AA1 HSP90B1 HSPA4 HSPA4L HSPH1 IGF2R IMMT IMPDH2 IPO5 IPO7 JUP KPNA3 KPNB1 KRT1 KRT14 KRT85 LANCL1 LDHA LDHB LGALS3BP LIMA1 LONP1 LRPPRC MAGOH MDH2 MISP MOGS MTREX MYOF NAP1L1 NCBP3 NDC1 NOLC1 NUP107 NUP133 NUP153 NUP155 NUP160 NUP188 NUP205 NUP210 NUP214 NUP35 NUP37 NUP42 NUP43 NUP54 NUP58 NUP62 NUP85 NUP88 NUP93 NUP98 NXT1 OCRL OGT P4HB PA2G4 PABPC1 PABPC4 PDIA3 PDIA6 PFKM PFN1 PGK1 PHB1 PHB2 PHGDH PICALM PIK3C2A PKM PLEC POM121C POR PPP2R1A PPP2R2A PSMA1 PSMB3 PSMD2 PSMD3 PTBP1 RACK1 RAE1 RAN RANBP2 RANGAP1 RGPD8 RPSA RRM1 SEC13 SEC16A SEH1L SHMT2 SLC16A3 SLC7A5 SMPD4 SNX9 SPTBN1 SRPRA STAT3 STON2 SUMO1 SUN2 SYNJ1 TARS1 TCP1 TFRC TKT TMEM209 TMEM214 TNPO1 TNRC6B TRIM6-TRIM34 UBA1 USP9X VCP VDAC1 VDAC2 VDAC3 WDR1 XRCC6
Column: mmc2.xlsx-IP_Data_Fig_2c-Gene
Caption: Supplemental Table S2

Genes (136): AAAS ABCE1 ACTN4 ALYREF ANXA2 AP1B1 AP1G1 AP2A1 AP2A2 AP2B1 AP2S1 ATP5F1B BMP2K C3orf38 CANX CCT5 CCT7 CCT8 CLINT1 CLTA CLTB COPB2 COPG1 CORO1C CSE1L DAB2 DCAF7 DDX19A DDX39B DNAJA2 DNAJB11 DNM2 EIF3B EIF3C EIF3D EIF3E EIF3K EIF3L FCHO2 FLNA FLNB FSCN1 GAK GANAB GLE1 GTF2I HIP1 HIP1R HNRNPA2B1 HSP90AA1 HSP90B1 HSPA4 HSPA4L HSPH1 IGF2R IMMT IPO5 IPO7 KPNB1 LANCL1 LIMA1 MAGOH MISP MTREX MYOF NAP1L1 NCBP3 NDC1 NOLC1 NUP107 NUP133 NUP153 NUP155 NUP160 NUP188 NUP205 NUP210 NUP214 NUP35 NUP37 NUP42 NUP43 NUP54 NUP58 NUP62 NUP85 NUP88 NUP93 NUP98 NXT1 P4HB PA2G4 PABPC1 PABPC4 PDIA3 PDIA6 PFN1 PHB1 PHB2 PICALM PIK3C2A PLEC POM121C PPP2R1A PSMA1 PSMD2 PSMD3 PTBP1 RACK1 RAE1 RAN RANBP2 RANGAP1 RPSA SEC13 SEC16A SEH1L SLC16A3 SLC7A5 SNX9 SPTBN1 SRPRA STON2 SUMO1 SUN2 SYNJ1 TCP1 TMEM209 TMEM214 TNPO1 TRIM6-TRIM34 USP9X VCP VDAC2 WDR1 XRCC6
Column: mmc2.xlsx-IP_Data_Fig_2c_EYJ_minus_kerat-Gene
Caption: Supplemental Table S2

Genes (1365): AATF ABCC2 ABCD3 ABCF1 ACIN1 ACSS3 ACTA1 ACTA2 ACTB ACTBL2 ACTC1 ACTG1 ACTG2 ACTL6A ACTL6B ACTR1A ADAR AFDN AFF4 AGBL1 AHCTF1 AHSA1 AIFM1 AIMP1 AIMP2 AK9 AKAP17A AKAP8L ALYREF AP2M1 APOBEC3B APOBEC3C APOBEC3D APOBEC3F AQR ARGLU1 ARHGAP35 ARHGAP42 ARHGAP9 ARHGEF2 ARHGEF28 ARHGEF39 ARID2 ARL6IP4 ASCC1 ASCC3 ASH2L ASPH ASPHD1 ATAD3A ATP11A ATP11B ATP11C ATP2A2 ATP2A3 ATP5F1A ATP5F1B ATP5F1C ATP5MF ATP5MG ATRX ATXN10 AURKA AURKB BACH2 BAG2 BANF1 BAZ1B BAZ2A BCAS2 BCCIP BCL2L2-PABPN1 BCLAF1 BLM BMS1 BOP1 BRD7 BRD9 BRIX1 BRPF1 BRPF3 BRWD1 BRWD3 BUB3 BUD13 BUD31 BYSL C19orf53 C1orf226 C1orf35 C8orf34 C8orf76 C9orf43 CAAP1 CACTIN CALM1 CALM2 CALM3 CALU CAPRIN1 CASP8 CAVIN1 CAVIN3 CBFA2T3 CBLL1 CBX1 CBX3 CBX5 CBX8 CBY3 CCDC112 CCDC12 CCDC124 CCDC137 CCDC59 CCDC71 CCDC86 CCDC9 CCDC9B CCN1 CCN2 CCNB1 CCNB2 CCNK CCNL1 CCNT1 CCT3 CD2BP2 CDC14A CDC40 CDC42BPA CDC42BPB CDC5L CDC73 CDCA2 CDCA8 CDHR1 CDK1 CDK11A CDK11B CDK12 CDK13 CDK14 CDK15 CDK16 CDK17 CDK18 CDK2 CDK3 CDK4 CDK5 CDK6 CDK9 CDX1 CDYL CEBPZ CENPB CENPF CENPV CEP290 CETN2 CFAP20 CGAS CHAMP1 CHD1 CHD2 CHD4 CHD6 CHD7 CHD8 CHD9 CHERP CHLSN CHMP3 CHMP4B CHTOP CIRBP CIRSR CKAP2 CKAP4 CLASRP CLK1 CLK2 CLK3 CLK4 CLTC CLTCL1 CMSS1 CNTNAP5 COG1 COIL COL15A1 COL4A1 COPA CPS1 CPSF1 CPSF2 CPSF3 CPSF4 CPSF6 CPSF7 CRNKL1 CRTAP CSMD2 CSNK1A1 CSNK1A1L CSNK1D CSNK1E CSNK2A1 CSNK2B CTNNBL1 CTR9 CTSZ CUL4A CUL4B CWC15 CWC22 CWC25 CWF19L2 DARS1 DDB1 DDX1 DDX17 DDX18 DDX20 DDX21 DDX23 DDX24 DDX27 DDX28 DDX31 DDX39A DDX39B DDX3X DDX3Y DDX41 DDX46 DDX47 DDX5 DDX50 DDX51 DDX52 DDX54 DDX55 DDX56 DECR1 DEK DES DHX15 DHX16 DHX29 DHX30 DHX33 DHX35 DHX37 DHX57 DHX8 DHX9 DIDO1 DIMT1 DISP1 DKC1 DNAJA1 DNAJA3 DNAJC17 DNTTIP2 DOCK6 DOT1L DPEP1 DPM1 DPY30 DPYSL5 DROSHA DSC2 DSCAML1 DST DSTYK DUSP11 DYNC1H1 DYNC1LI1 DYNLL1 DYNLT5 EBF2 EBNA1BP2 ECT2 EED EEF1A1 EEF1A2 EEF1E1 EEF1G EEF2 EEFSEC EFTUD2 EHMT1 EIF2AK2 EIF2S1 EIF2S2 EIF2S3 EIF4A1 EIF4A2 EIF4A3 EIF5B EIF6 ELAVL1 ELL2 ELOA ELOF1 EMB EMD EMG1 ENY2 EPB41L4B EPB41L5 EPHB4 EPPK1 EPRS1 ERH ERLIN1 ERLIN2 ESCO2 ESPL1 ESS2 EXOSC1 EXOSC10 EXOSC2 EXOSC3 EXOSC4 EXOSC5 EXOSC6 EXOSC7 EXOSC8 EXOSC9 F5 FAM133A FAM133B FAM32A FARSA FAU FBL FER FGF2 FIP1L1 FLOT1 FLYWCH1 FMC1-LUC7L2 FMN2 FMR1 FNBP4 FRG1 FTSJ3 FUS FXR1 FXR2 FYTTD1 G3BP1 G3BP2 GALNT15 GAPDH GAR1 GCK GCN1 GEMIN4 GEMIN8 GFAP GLUD1 GLUD2 GLYR1 GNL2 GNL3 GNL3L GPALPP1 GPATCH1 GPATCH11 GPATCH4 GPATCH8 GPKOW GRWD1 GTF2H4 GTPBP4 GTSE1 H1-0 H1-1 H1-10 H1-2 H1-3 H1-4 H1-5 H1-6 H2AC1 H2AC11 H2AC12 H2AC13 H2AC14 H2AC15 H2AC16 H2AC17 H2AC18 H2AC19 H2AC20 H2AC21 H2AC25 H2AC4 H2AC6 H2AC7 H2AC8 H2AJ H2AX H2AZ1 H2AZ2 H2BC1 H2BC11 H2BC12 H2BC13 H2BC14 H2BC15 H2BC17 H2BC18 H2BC21 H2BC26 H2BC3 H2BC5 H2BC9 H3-3A H3-3B H3-4 H3-5 H3C1 H3C10 H3C11 H3C12 H3C13 H3C14 H3C15 H3C2 H3C3 H3C4 H3C6 H3C7 H3C8 H4C1 H4C11 H4C12 H4C13 H4C14 H4C16 H4C2 H4C3 H4C4 H4C5 H4C6 H4C8 H4C9 HAS1 HBA1 HBA2 HBB HBD HBE1 HBG1 HBG2 HDAC1 HDAC2 HDGF HEATR1 HERC5 HMG20A HMGN1 HMGN2 HMGN4 HMGXB4 HNRNPA0 HNRNPA1 HNRNPA1L2 HNRNPA2B1 HNRNPAB HNRNPC HNRNPCL1 HNRNPD HNRNPDL HNRNPF HNRNPH1 HNRNPH2 HNRNPK HNRNPL HNRNPLL HNRNPM HNRNPR HNRNPU HNRNPUL2 HP1BP3 HPS6 HS2ST1 HSP90AB1 HSPA1A HSPA1B HSPA1L HSPA2 HSPA5 HSPA6 HSPA8 HSPA9 HSPB1 HSPD1 HSPG2 IARS1 IFI16 IGF2BP1 IGF2BP2 IGF2BP3 IK IKZF4 ILF2 ILF3 IMP3 IMP4 INA INCENP ING4 ING5 IQGAP1 IQSEC2 ISG20L2 ISY1 ISY1-RAB43 ITGA10 IWS1 JADE1 JADE2 JADE3 JPH1 KARS1 KAT7 KCTD10 KCTD13 KDM2A KDM3A KEAP1 KIF18A KIF22 KIF23 KIF2A KIF2B KIF2C KIFC1 KLB KMT2A KMT5C KNOP1 KPNA1 KPNA2 KPNA5 KPNA6 KRI1 KRR1 KRT1 KRT10 KRT13 KRT14 KRT15 KRT16 KRT17 KRT18 KRT19 KRT2 KRT24 KRT25 KRT27 KRT28 KRT3 KRT31 KRT32 KRT33B KRT35 KRT36 KRT37 KRT38 KRT4 KRT5 KRT6A KRT6B KRT6C KRT7 KRT71 KRT72 KRT73 KRT74 KRT75 KRT76 KRT77 KRT79 KRT8 KRT80 KRT84 KRT9 LACTB LARP1 LARP1B LARP4 LARS1 LAS1L LEO1 LGALS7 LGALS7B LIG3 LIMK1 LLPH LMNA LMNB1 LMNB2 LRRC59 LRWD1 LSM11 LSM2 LSM3 LSM4 LSM5 LSM6 LSM7 LUC7L LUC7L3 LYAR MACROH2A1 MACROH2A2 MAGOH MAGOHB MAK16 MAP4 MAP7 MAPKAPK2 MATR3 MBD4 MDC1 MEAF6 MED19 MEPCE METTL25B MFAP1 MIB1 MICAL3 MKI67 MLH3 MLLT6 MORF4L2 MOS MOV10 MPG MPHOSPH10 MPHOSPH6 MPHOSPH8 MPP7 MPV17 MRM3 MRPL11 MRPL22 MRPL46 MRPL47 MRPS12 MRPS28 MRPS34 MRPS5 MRPS7 MRPS9 MRTO4 MSH6 MTDH MTF2 MTHFD1L MTM1 MTPAP MTREX MXRA8 MYBBP1A MYH11 MYH14 MYH9 MYL6 MYL6B MYO1C MYO1E MYO1F NAA38 NAP1L1 NAT10 NCBP1 NCBP2 NCBP3 NCOA5 NDUFA9 NDUFB10 NECTIN4 NEFH NEFM NFKBIL1 NFX1 NHP2 NIFK NIP7 NIPBL NKAP NKAPD1 NKAPL NKRF NKTR NLE1 NLRC3 NOC2L NOC3L NOC4L NOL10 NOL11 NOL6 NOL7 NOL8 NOL9 NOLC1 NOM1 NONO NOP10 NOP16 NOP2 NOP53 NOP56 NOP58 NOS1AP NOS3 NPM1 NSA2 NSD2 NSUN2 NSUN5 NTHL1 NUCKS1 NUCLEOLIN NUMA1 NUP42 NUSAP1 NVL NXF1 OASL ORC1 ORC3 OS9 P3H1 PABPC1 PABPC3 PABPN1 PAF1 PAK1IP1 PALB2 PALM PARP1 PARP2 PARP4 PARVB PAXBP1 PCBP1 PCBP2 PCBP3 PCBP4 PCSK1 PDCD11 PDCD6 PDP2 PDRG1 PELP1 PES1 PFKFB4 PGAM5 PHC3 PHF14 PHF3 PHF5A PHF6 PHGDH PHIP PHLDA2 PHRF1 PIP4K2A PIWIL2 PKP2 PKP3 PLCG1 PLEC PLRG1 PNISR PNN PNPLA6 POGZ POLDIP3 POLR1A POLR1B POLR1C POLR1D POLR1E POLR1F POLR1G POLR2A POLR2B POLR2C POLR2D POLR2E POLR2F POLR2G POLR2H POLR2I POLR2J POLR2J3 POLR2K POLR2L POLR3A POLRMT POP1 POTEE POTEF PPAN PPAN-P2RY11 PPHLN1 PPIA PPIB PPIE PPIG PPIH PPIL1 PPIL2 PPIL3 PPP6R2 PPWD1 PQBP1 PRC1 PRDX1 PRDX2 PRDX4 PRKDC PRKRA PRMT1 PRP4K PRPF19 PRPF3 PRPF31 PRPF38A PRPF38B PRPF4 PRPF40A PRPF40B PRPF6 PRPF8 PRPH PRR3 PRRC2A PRRC2B PRRC2C PRSS23 PRSS56 PSEN2 PSIP1 PTCD1 PTK6 PTPMT1 PUF60 PUM3 PWP1 PWP2 PYM1 QSER1 RACGAP1 RAD23B RAI1 RALY RARS1 RBBP4 RBBP6 RBBP7 RBIS RBM10 RBM14 RBM14-RBM4 RBM15 RBM15B RBM17 RBM19 RBM22 RBM23 RBM25 RBM26 RBM27 RBM28 RBM3 RBM34 RBM39 RBM42 RBM5 RBM7 RBM8A RBMX RBMX2 RBMXL1 RBMXL2 RBMXL3 RCC1L RCN2 RECQL5 REXO4 RFC1 RFC2 RFC3 RFC4 RFC5 RICTOR RING1 RNF113A RNF13 RNF2 RNPC3 RNPS1 RP9 RPAP1 RPAP2 RPF1 RPF2 RPL10 RPL10A RPL10L RPL11 RPL12 RPL13 RPL13A RPL14 RPL15 RPL17 RPL17-C18orf32 RPL18 RPL18A RPL19 RPL21 RPL22 RPL22L1 RPL23 RPL23A RPL24 RPL26 RPL26L1 RPL27 RPL27A RPL28 RPL29 RPL3 RPL30 RPL31 RPL32 RPL34 RPL35 RPL35A RPL36 RPL36A RPL36AL RPL37 RPL37A RPL38 RPL39 RPL3L RPL4 RPL5 RPL6 RPL7 RPL7A RPL7L1 RPL8 RPL9 RPLP0 RPLP1 RPLP2 RPN1 RPN2 RPP30 RPRD1A RPRD1B RPRD2 RPRML RPS10 RPS10-NUDT3 RPS11 RPS12 RPS13 RPS14 RPS15 RPS15A RPS16 RPS17 RPS18 RPS19 RPS2 RPS20 RPS23 RPS24 RPS25 RPS26 RPS27 RPS27A RPS27L RPS28 RPS29 RPS3 RPS3A RPS4X RPS4Y1 RPS4Y2 RPS5 RPS6 RPS7 RPS8 RPS9 RRBP1 RRP1 RRP12 RRP15 RRP1B RRP36 RRP7A RRP8 RRS1 RSBN1 RSBN1L RSF1 RSL1D1 RSL24D1 RSRC1 RSRC2 RTCB RTF1 RTRAF RUVBL1 RUVBL2 S100A4 SAFB SAFB2 SAP18 SAP30BP SART1 SAXO6 SCAF1 SCAF11 SCAF4 SCAF8 SCYL2 SDAD1 SDCBP SEMA3B SENP2 SENP3 SERBP1 SERPINH1 SETD2 SF3A1 SF3A2 SF3A3 SF3B1 SF3B2 SF3B3 SF3B4 SF3B5 SFN SFPQ SFSWAP SGSM1 SKIC2 SKIC8 SLC1A2 SLC22A24 SLC25A1 SLC25A10 SLC25A11 SLC25A13 SLC25A3 SLC25A31 SLC25A4 SLC25A5 SLC25A6 SLC3A2 SLC6A7 SLTM SLU7 SLX9 SMARCA1 SMARCA2 SMARCA4 SMARCA5 SMARCC1 SMC2 SMN1 SMN2 SMNDC1 SMU1 SNIP1 SNRNP200 SNRNP27 SNRNP40 SNRNP70 SNRPA SNRPA1 SNRPB SNRPB2 SNRPC SNRPD1 SNRPD2 SNRPD3 SNRPE SNRPF SNRPG SNRPN SNU13 SNW1 SOAT1 SON SOWAHA SPATS2 SPATS2L SPEN SPOUT1 SPPL3 SPTAN1 SPTY2D1 SQSTM1 SRBD1 SREK1 SREK1IP1 SRGAP1 SRP14 SRP19 SRP68 SRP72 SRP9 SRPK1 SRPK2 SRPK3 SRRM1 SRRM2 SRRT SRSF1 SRSF10 SRSF11 SRSF12 SRSF2 SRSF3 SRSF4 SRSF5 SRSF6 SRSF7 SRSF9 SSR1 SSR3 SSR4 SSRP1 STAMBPL1 STAU2 STOML2 STT3A STYK1 SUB1 SUGP1 SUGP2 SUPT16H SUPT4H1 SUPT5H SUPT6H SURF6 SUV39H1 SUZ12 SYF2 SYMPK SYNCRIP TAF1 TAF10 TAF11 TAF12 TAF13 TAF1D TAF1L TAF2 TAF3 TAF4 TAF4B TAF5 TAF6 TAF7 TAF8 TAF9 TAF9B TASOR TBL2 TBL3 TBP TBPL2 TBX4 TCEA1 TCEA2 TCERG1 TCF20 TCOF1 TDRD3 TECR TENT4B TEX10 TFB1M TFIP11 TGFBR3 THAP11 THEM6 THOC1 THOC2 THOC3 THOC5 THOC6 THOC7 THRAP3 THSD7A TIAM1 TIMM13 TIMM50 TIMM8B TJP2 TMA16 TMCO1 TMEM26 TMEM33 TMOD3 TMPO TNFAIP1 TNFRSF10B TNRC18 TOE1 TOP1 TOP1MT TOP2A TOP2B TOP3B TOPORS TPX2 TRA2A TRA2B TRAP1 TRIM21 TRIM26 TRIM27 TRIM28 TRIM56 TRIM7 TRIP13 TRMT10C TRMT1L TRPC1 TSGA10IP TSLIG3A TSPYL1 TSR1 TSSK2 TUBA1A TUBA1B TUBA1C TUBA3C TUBA3D TUBA3E TUBA4A TUBA8 TUBAL3 TUBB TUBB1 TUBB2A TUBB2B TUBB4A TUBB4B TUBB6 TUBB8 TUFM TXNDC11 TXNL4A U2AF1 U2AF1L4 U2AF2 U2SURP UBA52 UBAP2L UBB UBC UBL5 UBTF UFM1 UHMK1 UPF3B URB1 URI1 USP10 USP24 USP36 USP39 USP42 UTP14A UTP14C UTP18 UTP23 UTP3 UTP4 VASH2 VIM VIRMA VRK3 WASF3 WBP11 WBP4 WDR18 WDR3 WDR33 WDR36 WDR74 WDR75 WDR76 WDR82 WHRN WRAP53 WTAP XAB2 XIRP2 XPC XPO1 XPO5 XRCC5 XRN2 YBX1 YBX2 YBX3 YTHDC1 YTHDC2 YWHAB YWHAE YWHAG YWHAH YWHAQ YWHAZ ZC3H11A ZC3H13 ZC3H14 ZC3H18 ZC3H4 ZC3HAV1 ZCCHC10 ZCCHC17 ZCCHC8 ZFC3H1 ZFP1 ZMYM1 ZMYM4 ZMYND11 ZNF280B ZNF280C ZNF280D ZNF281 ZNF326 ZNF451 ZNF512 ZNF593 ZNF616 ZNF638 ZNF655 ZNF830 ZNF839 ZRANB2
Column: mmc6.xlsx-Sheet1-AAR2
Caption: Supplemental Table S6

Genes (446): AARS1 ABLIM1 ACIN1 ACLY ACSL4 ACTBL2 ACTC1 ACTG1 ACTN1 ACTN4 ACTR2 ACTR3 AFAP1 AHCY AKR1B1 ALDOA ANXA2 ANXA5 AQR ARGLU1 ARL6IP4 ARPC1B ARPC2 ARPC3 ARPC4-TTLL3 ASS1 ATIC ATP1A1 ATP2B1 ATP5F1A ATP5F1B ATP5F1C BASP1 BCLAF1 BIRC2 BRD9 BRIX1 C1orf35 CACTIN CAD CALU CAMK2G CANX CAPZA1 CAPZB CCNL1 CCT2 CCT3 CCT4 CCT5 CCT6A CCT7 CCT8 CDC42 CDK11B CFAP20 CFL1 CHERP CKB CLIC1 CLTC COPA COPB1 COPB2 COPG1 CORO1B CORO1C CPNE8 CPS1 CPSF1 CPSF6 CPSF7 CSNK1A1 CTPS1 CWC25 CWF19L2 DBN1 DCD DDB1 DDX17 DDX21 DDX23 DDX3X DDX41 DDX46 DDX5 DEK DHX15 DHX30 DHX8 DHX9 DKC1 DNAJA1 DNAJA2 DNAJA3 DNAJB11 DNAJC10 DSG1 DSP DYNC1H1 EEF1A1 EEF1G EEF2 EFTUD2 EIF3A EIF3B EIF3C EIF3D EIF3E EIF3F EIF3G EIF3H EIF3I EIF3K EIF3L EIF3M EIF4A1 EIF4A3 EIF4E EIF4G1 EIF5B EMD ENO1 EPPK1 EPRS1 EZR FASN FBL FIP1L1 FLII FLNA FLNB FSCN1 FUS G6PD GAN GANAB GAPDH GART GCN1 GDI2 GFPT1 GNA11 GNAI3 GNAS GNB2 GNB4 GNL3 GPI GRPEL1 GSN GTPBP4 H1-3 H3C15 H4C1 HNRNPA1 HNRNPA2B1 HNRNPC HNRNPF HNRNPH1 HNRNPK HNRNPL HNRNPM HNRNPU HNRNPUL1 HSP90AA1 HSP90AB1 HSP90B1 HSPA1B HSPA4 HSPA5 HSPA8 HSPA9 HSPB1 HSPD1 IARS1 ILF3 IMPDH2 IPO7 IQGAP1 ITPR1 ITPR3 ITPRID2 JUP KPNA2 KPNB1 KRT1 KRT10 KRT13 KRT14 KRT16 KRT17 KRT18 KRT5 KRT7 KRT8 KRT9 LANCL1 LARS1 LDHA LDHB LIMA1 LMNA LMO7 LRPPRC LTF LUC7L LUC7L2 LUC7L3 MATR3 MDH2 MFAP1 MISP MPRIP MSN MVP MYCBP2 MYH9 MYL6 MYO18A MYO1B MYO1C MYO1E MYOF NAT10 NEXN NIBAN2 NKAP NOP2 NOP56 NOP58 NSUN2 NUCLEOLIN NUDT21 NUP107 NUP155 NUP160 NUP188 NUP205 NUP210 NUP214 NUP62 NUP85 NUP88 NUP93 NUP98 P4HB PABPC1 PABPC4 PAICS PAXBP1 PCBP1 PCBP2 PCMT1 PDCD6IP PDIA6 PFAS PFKP PFN1 PGAM1 PGK1 PHB1 PHB2 PHGDH PKM PKN2 PKP2 PLEC PLS3 PNN POR PPIA PPIG PPIL4 PPP1R12A PPP1R18 PPP1R9A PPP1R9B PPP2R1A PPP2R2A PRDX1 PRDX6 PRKDC PRMT1 PRP4K PRPF19 PRPF3 PRPF31 PRPF38A PRPF38B PRPF4 PRPF40A PRPF6 PRPF8 PTBP1 PUF60 RACK1 RAE1 RAN RBBP7 RBM14 RBM25 RBM39 RBMX RBMX2 RCN2 RDX RHOA RNPS1 RP9 RPL10 RPL10A RPL12 RPL13 RPL15 RPL17-C18orf32 RPL18 RPL18A RPL23 RPL24 RPL27 RPL27A RPL3 RPL38 RPL4 RPL6 RPL7 RPL7A RPL9 RPLP0 RPN1 RPS10 RPS11 RPS13 RPS14 RPS16 RPS18 RPS2 RPS20 RPS23 RPS27 RPS27A RPS3 RPS3A RPS4X RPS6 RPS7 RPS8 RPS9 RPSA RRM1 RSL1D1 RSRC1 RSRC2 RUVBL1 SART1 SDHA SERPINH1 SF3B1 SF3B2 SF3B3 SF3B4 SFPQ SFSWAP SHMT2 SLC16A3 SLC25A11 SLC25A13 SLC25A3 SLC25A5 SLC25A6 SLC3A2 SLC7A5 SMU1 SND1 SNRNP200 SNRNP40 SNRNP70 SNRPA SNRPB SNRPD2 SNRPD3 SNX9 SON SPECC1 SPTAN1 SPTBN1 SPTBN2 SREK1 SRRM1 SRRM2 SRSF1 SRSF11 SRSF2 SRSF3 SRSF6 SRSF7 SSRP1 STRAP SUB1 SUPT16H SVIL SYNPO TAF15 TAF2 TARS1 TCP1 TECR TFIP11 TFRC THRAP3 TIMM50 TJP1 TKT TMOD3 TOP1 TPI1 TRA2A TRA2B TRAF2 TRIM27 TRIP13 TUBA1C TUBA4A TUBB TUBB4B TUBB6 U2AF1 U2AF2 U2SURP UBA1 VARS1 VCP VDAC1 VDAC2 VIM WDR1 XIAP XPO1 XRCC6 YBX1 YES1 YWHAE YWHAG ZCCHC17 ZRANB2
Column: mmc1.xlsx-norm_counts-Name; mmc1.xlsx-norm_counts-Name_1; mmc1.xlsx-norm_counts-Name_2; mmc1.xlsx-CRAPOME_filtered_scatter-Name; mmc1.xlsx-CRAPOME_filtered_scatter-Name_1; and 1 more
Caption: Supplemental Table S1

Genes (428): AARS1 ABLIM1 ACIN1 ACSL4 ACTBL2 ACTC1 ACTG1 ACTN1 ACTN4 ACTR2 ACTR3 AFAP1 AHCY AKR1B1 ANXA2 ANXA5 AQR ARGLU1 ARL6IP4 ARPC1B ARPC2 ARPC3 ARPC4-TTLL3 ASS1 ATIC ATP1A1 ATP2B1 ATP5F1A ATP5F1B ATP5F1C BASP1 BCLAF1 BIRC2 BRD9 BRIX1 C1orf35 CACTIN CAD CALU CAMK2G CANX CAPZA1 CAPZB CCNL1 CCT2 CCT3 CCT4 CCT5 CCT6A CCT7 CCT8 CDC42 CDK11B CFAP20 CFL1 CHERP CKB CLIC1 CLTC COPA COPB1 COPB2 COPG1 CORO1B CORO1C CPNE8 CPS1 CPSF1 CPSF6 CPSF7 CSNK1A1 CTPS1 CWC25 CWF19L2 DCD DDB1 DDX17 DDX21 DDX23 DDX3X DDX41 DDX46 DDX5 DEK DHX15 DHX30 DHX8 DHX9 DKC1 DNAJA2 DNAJA3 DNAJB11 DNAJC10 DSG1 DYNC1H1 EEF1A1 EEF1G EEF2 EFTUD2 EIF3A EIF3B EIF3C EIF3D EIF3E EIF3F EIF3G EIF3H EIF3I EIF3K EIF3L EIF3M EIF4A1 EIF4A3 EIF4E EIF4G1 EIF5B EMD EPPK1 EPRS1 EZR FASN FBL FIP1L1 FLII FLNA FLNB FSCN1 FUS G6PD GAN GANAB GART GCN1 GDI2 GFPT1 GNA11 GNAI3 GNAS GNB2 GNB4 GNL3 GPI GRPEL1 GSN GTPBP4 H1-3 H4C1 HNRNPA1 HNRNPA2B1 HNRNPC HNRNPF HNRNPH1 HNRNPK HNRNPL HNRNPM HNRNPU HNRNPUL1 HSP90AA1 HSP90AB1 HSP90B1 HSPA1B HSPA4 HSPA5 HSPA8 HSPA9 HSPB1 HSPD1 IARS1 ILF3 IMPDH2 IPO7 IQGAP1 ITPR1 ITPR3 ITPRID2 JUP KPNA2 KPNB1 KRT13 KRT14 KRT16 KRT5 LANCL1 LARS1 LDHA LDHB LIMA1 LMNA LMO7 LRPPRC LTF LUC7L LUC7L2 LUC7L3 MDH2 MFAP1 MISP MPRIP MSN MVP MYCBP2 MYH9 MYL6 MYO18A MYO1C MYO1E MYOF NAT10 NEXN NIBAN2 NKAP NOP2 NOP56 NOP58 NSUN2 NUCLEOLIN NUDT21 NUP107 NUP155 NUP160 NUP188 NUP205 NUP210 NUP214 NUP62 NUP85 NUP88 NUP93 NUP98 P4HB PABPC1 PABPC4 PAICS PAXBP1 PCBP1 PCBP2 PCMT1 PDCD6IP PDIA6 PFAS PFKP PFN1 PGAM1 PGK1 PHB1 PHGDH PKM PKN2 PKP2 PLEC PLS3 PNN POR PPIA PPIG PPIL4 PPP1R12A PPP1R18 PPP1R9A PPP1R9B PPP2R1A PPP2R2A PRDX1 PRDX6 PRKDC PRMT1 PRP4K PRPF19 PRPF3 PRPF31 PRPF38A PRPF38B PRPF4 PRPF40A PRPF6 PRPF8 PTBP1 PUF60 RACK1 RAE1 RAN RBBP7 RBM14 RBM25 RBM39 RBMX RBMX2 RCN2 RDX RHOA RNPS1 RP9 RPL10 RPL10A RPL12 RPL13 RPL15 RPL17-C18orf32 RPL18 RPL18A RPL23 RPL24 RPL27 RPL27A RPL3 RPL38 RPL4 RPL6 RPL7 RPL7A RPL9 RPLP0 RPN1 RPS10 RPS11 RPS13 RPS14 RPS16 RPS18 RPS2 RPS20 RPS23 RPS27 RPS27A RPS3 RPS3A RPS4X RPS6 RPS7 RPS8 RPS9 RPSA RRM1 RSL1D1 RSRC1 RSRC2 RUVBL1 SART1 SDHA SERPINH1 SF3B1 SF3B2 SF3B3 SF3B4 SFPQ SFSWAP SHMT2 SLC16A3 SLC25A11 SLC25A13 SLC25A3 SLC25A5 SLC25A6 SLC3A2 SLC7A5 SMU1 SND1 SNRNP200 SNRNP40 SNRNP70 SNRPA SNRPB SNRPD2 SNRPD3 SNX9 SON SPECC1 SPTAN1 SPTBN1 SPTBN2 SREK1 SRRM1 SRRM2 SRSF1 SRSF11 SRSF2 SRSF3 SRSF6 SRSF7 SSRP1 STRAP SUB1 SUPT16H SVIL SYNPO TAF15 TAF2 TARS1 TCP1 TECR TFIP11 TFRC THRAP3 TIMM50 TJP1 TKT TMOD3 TOP1 TPI1 TRA2A TRA2B TRAF2 TRIM27 TRIP13 TUBA1C TUBA4A TUBB TUBB4B TUBB6 U2AF1 U2AF2 U2SURP UBA1 VARS1 VCP VDAC1 VDAC2 VIM WDR1 XIAP XPO1 XRCC6 YBX1 YES1 YWHAE YWHAG ZCCHC17 ZRANB2
Column: mmc1.xlsx-mild_curation_sort_unique-Name; mmc1.xlsx-mild_curation_sort_unique-Name_1; mmc1.xlsx-mild_curation_sort_unique-Name_2
Caption: Supplemental Table S1

Genes (58): ACTG1 ACTN4 ACTR2 ARPC1B ARPC4-TTLL3 DHX9 DNAJA2 EEF1A1 EEF1G EEF2 EIF3A EIF3B EIF3C EIF3D EIF3E EIF3F EIF3G EIF3H EIF3I EIF3K EIF3L EIF3M EIF4A1 EIF4E EIF4G1 EIF5B EPPK1 FLNB GCN1 H4C1 HSPA4 IPO7 KPNA2 KPNB1 MISP NUP107 NUP155 NUP160 NUP188 NUP205 NUP210 NUP214 NUP62 NUP85 NUP88 NUP93 NUP98 PHGDH PLEC RAE1 RAN RPL10A RPL24 RPL6 RPS16 TUBA1C TUBB4B VIM
Column: mmc1.xlsx-curated_sort_category-Name; mmc1.xlsx-curated_sort_category-Name_1; mmc1.xlsx-curated_sort_category-Name_2; mmc1.xlsx-curated_sort_category_Fig1cmod-Name; mmc1.xlsx-curated_sort_category_Fig1cmod-Name_1; and 1 more
Caption: Supplemental Table S1

Genes (1366): AAR2 AATF ABCC2 ABCD3 ABCF1 ACIN1 ACSS3 ACTA1 ACTA2 ACTB ACTBL2 ACTC1 ACTG1 ACTG2 ACTL6A ACTL6B ACTR1A ADAR AFDN AFF4 AGBL1 AHCTF1 AHSA1 AIFM1 AIMP1 AIMP2 AK9 AKAP17A AKAP8L ALYREF AP2M1 APOBEC3B APOBEC3C APOBEC3D APOBEC3F AQR ARGLU1 ARHGAP35 ARHGAP42 ARHGAP9 ARHGEF2 ARHGEF28 ARHGEF39 ARID2 ARL6IP4 ASCC1 ASCC3 ASH2L ASPH ASPHD1 ATAD3A ATP11A ATP11B ATP11C ATP2A2 ATP2A3 ATP5F1A ATP5F1B ATP5F1C ATP5MF ATP5MG ATRX ATXN10 AURKA AURKB BACH2 BAG2 BANF1 BAZ1B BAZ2A BCAS2 BCCIP BCL2L2-PABPN1 BCLAF1 BLM BMS1 BOP1 BRD7 BRD9 BRIX1 BRPF1 BRPF3 BRWD1 BRWD3 BUB3 BUD13 BUD31 BYSL C19orf53 C1orf226 C1orf35 C8orf34 C8orf76 C9orf43 CAAP1 CACTIN CALM1 CALM2 CALM3 CALU CAPRIN1 CASP8 CAVIN1 CAVIN3 CBFA2T3 CBLL1 CBX1 CBX3 CBX5 CBX8 CBY3 CCDC112 CCDC12 CCDC124 CCDC137 CCDC59 CCDC71 CCDC86 CCDC9 CCDC9B CCN1 CCN2 CCNB1 CCNB2 CCNK CCNL1 CCNT1 CCT3 CD2BP2 CDC14A CDC40 CDC42BPA CDC42BPB CDC5L CDC73 CDCA2 CDCA8 CDHR1 CDK1 CDK11A CDK11B CDK12 CDK13 CDK14 CDK15 CDK16 CDK17 CDK18 CDK2 CDK3 CDK4 CDK5 CDK6 CDK9 CDX1 CDYL CEBPZ CENPB CENPF CENPV CEP290 CETN2 CFAP20 CGAS CHAMP1 CHD1 CHD2 CHD4 CHD6 CHD7 CHD8 CHD9 CHERP CHLSN CHMP3 CHMP4B CHTOP CIRBP CIRSR CKAP2 CKAP4 CLASRP CLK1 CLK2 CLK3 CLK4 CLTC CLTCL1 CMSS1 CNTNAP5 COG1 COIL COL15A1 COL4A1 COPA CPS1 CPSF1 CPSF2 CPSF3 CPSF4 CPSF6 CPSF7 CRNKL1 CRTAP CSMD2 CSNK1A1 CSNK1A1L CSNK1D CSNK1E CSNK2A1 CSNK2B CTNNBL1 CTR9 CTSZ CUL4A CUL4B CWC15 CWC22 CWC25 CWF19L2 DARS1 DDB1 DDX1 DDX17 DDX18 DDX20 DDX21 DDX23 DDX24 DDX27 DDX28 DDX31 DDX39A DDX39B DDX3X DDX3Y DDX41 DDX46 DDX47 DDX5 DDX50 DDX51 DDX52 DDX54 DDX55 DDX56 DECR1 DEK DES DHX15 DHX16 DHX29 DHX30 DHX33 DHX35 DHX37 DHX57 DHX8 DHX9 DIDO1 DIMT1 DISP1 DKC1 DNAJA1 DNAJA3 DNAJC17 DNTTIP2 DOCK6 DOT1L DPEP1 DPM1 DPY30 DPYSL5 DROSHA DSC2 DSCAML1 DST DSTYK DUSP11 DYNC1H1 DYNC1LI1 DYNLL1 DYNLT5 EBF2 EBNA1BP2 ECT2 EED EEF1A1 EEF1A2 EEF1E1 EEF1G EEF2 EEFSEC EFTUD2 EHMT1 EIF2AK2 EIF2S1 EIF2S2 EIF2S3 EIF4A1 EIF4A2 EIF4A3 EIF5B EIF6 ELAVL1 ELL2 ELOA ELOF1 EMB EMD EMG1 ENY2 EPB41L4B EPB41L5 EPHB4 EPPK1 EPRS1 ERH ERLIN1 ERLIN2 ESCO2 ESPL1 ESS2 EXOSC1 EXOSC10 EXOSC2 EXOSC3 EXOSC4 EXOSC5 EXOSC6 EXOSC7 EXOSC8 EXOSC9 F5 FAM133A FAM133B FAM32A FARSA FAU FBL FER FGF2 FIP1L1 FLOT1 FLYWCH1 FMC1-LUC7L2 FMN2 FMR1 FNBP4 FRG1 FTSJ3 FUS FXR1 FXR2 FYTTD1 G3BP1 G3BP2 GALNT15 GAPDH GAR1 GCK GCN1 GEMIN4 GEMIN8 GFAP GLUD1 GLUD2 GLYR1 GNL2 GNL3 GNL3L GPALPP1 GPATCH1 GPATCH11 GPATCH4 GPATCH8 GPKOW GRWD1 GTF2H4 GTPBP4 GTSE1 H1-0 H1-1 H1-10 H1-2 H1-3 H1-4 H1-5 H1-6 H2AC1 H2AC11 H2AC12 H2AC13 H2AC14 H2AC15 H2AC16 H2AC17 H2AC18 H2AC19 H2AC20 H2AC21 H2AC25 H2AC4 H2AC6 H2AC7 H2AC8 H2AJ H2AX H2AZ1 H2AZ2 H2BC1 H2BC11 H2BC12 H2BC13 H2BC14 H2BC15 H2BC17 H2BC18 H2BC21 H2BC26 H2BC3 H2BC5 H2BC9 H3-3A H3-3B H3-4 H3-5 H3C1 H3C10 H3C11 H3C12 H3C13 H3C14 H3C15 H3C2 H3C3 H3C4 H3C6 H3C7 H3C8 H4C1 H4C11 H4C12 H4C13 H4C14 H4C16 H4C2 H4C3 H4C4 H4C5 H4C6 H4C8 H4C9 HAS1 HBA1 HBA2 HBB HBD HBE1 HBG1 HBG2 HDAC1 HDAC2 HDGF HEATR1 HERC5 HMG20A HMGN1 HMGN2 HMGN4 HMGXB4 HNRNPA0 HNRNPA1 HNRNPA1L2 HNRNPA2B1 HNRNPAB HNRNPC HNRNPCL1 HNRNPD HNRNPDL HNRNPF HNRNPH1 HNRNPH2 HNRNPK HNRNPL HNRNPLL HNRNPM HNRNPR HNRNPU HNRNPUL2 HP1BP3 HPS6 HS2ST1 HSP90AB1 HSPA1A HSPA1B HSPA1L HSPA2 HSPA5 HSPA6 HSPA8 HSPA9 HSPB1 HSPD1 HSPG2 IARS1 IFI16 IGF2BP1 IGF2BP2 IGF2BP3 IK IKZF4 ILF2 ILF3 IMP3 IMP4 INA INCENP ING4 ING5 IQGAP1 IQSEC2 ISG20L2 ISY1 ISY1-RAB43 ITGA10 IWS1 JADE1 JADE2 JADE3 JPH1 KARS1 KAT7 KCTD10 KCTD13 KDM2A KDM3A KEAP1 KIF18A KIF22 KIF23 KIF2A KIF2B KIF2C KIFC1 KLB KMT2A KMT5C KNOP1 KPNA1 KPNA2 KPNA5 KPNA6 KRI1 KRR1 KRT1 KRT10 KRT13 KRT14 KRT15 KRT16 KRT17 KRT18 KRT19 KRT2 KRT24 KRT25 KRT27 KRT28 KRT3 KRT31 KRT32 KRT33B KRT35 KRT36 KRT37 KRT38 KRT4 KRT5 KRT6A KRT6B KRT6C KRT7 KRT71 KRT72 KRT73 KRT74 KRT75 KRT76 KRT77 KRT79 KRT8 KRT80 KRT84 KRT9 LACTB LARP1 LARP1B LARP4 LARS1 LAS1L LEO1 LGALS7 LGALS7B LIG3 LIMK1 LLPH LMNA LMNB1 LMNB2 LRRC59 LRWD1 LSM11 LSM2 LSM3 LSM4 LSM5 LSM6 LSM7 LUC7L LUC7L3 LYAR MACROH2A1 MACROH2A2 MAGOH MAGOHB MAK16 MAP4 MAP7 MAPKAPK2 MATR3 MBD4 MDC1 MEAF6 MED19 MEPCE METTL25B MFAP1 MIB1 MICAL3 MKI67 MLH3 MLLT6 MORF4L2 MOS MOV10 MPG MPHOSPH10 MPHOSPH6 MPHOSPH8 MPP7 MPV17 MRM3 MRPL11 MRPL22 MRPL46 MRPL47 MRPS12 MRPS28 MRPS34 MRPS5 MRPS7 MRPS9 MRTO4 MSH6 MTDH MTF2 MTHFD1L MTM1 MTPAP MTREX MXRA8 MYBBP1A MYH11 MYH14 MYH9 MYL6 MYL6B MYO1C MYO1E MYO1F NAA38 NAP1L1 NAT10 NCBP1 NCBP2 NCBP3 NCOA5 NDUFA9 NDUFB10 NECTIN4 NEFH NEFM NFKBIL1 NFX1 NHP2 NIFK NIP7 NIPBL NKAP NKAPD1 NKAPL NKRF NKTR NLE1 NLRC3 NOC2L NOC3L NOC4L NOL10 NOL11 NOL6 NOL7 NOL8 NOL9 NOLC1 NOM1 NONO NOP10 NOP16 NOP2 NOP53 NOP56 NOP58 NOS1AP NOS3 NPM1 NSA2 NSD2 NSUN2 NSUN5 NTHL1 NUCKS1 NUCLEOLIN NUMA1 NUP42 NUSAP1 NVL NXF1 OASL ORC1 ORC3 OS9 P3H1 PABPC1 PABPC3 PABPN1 PAF1 PAK1IP1 PALB2 PALM PARP1 PARP2 PARP4 PARVB PAXBP1 PCBP1 PCBP2 PCBP3 PCBP4 PCSK1 PDCD11 PDCD6 PDP2 PDRG1 PELP1 PES1 PFKFB4 PGAM5 PHC3 PHF14 PHF3 PHF5A PHF6 PHGDH PHIP PHLDA2 PHRF1 PIP4K2A PIWIL2 PKP2 PKP3 PLCG1 PLEC PLRG1 PNISR PNN PNPLA6 POGZ POLDIP3 POLR1A POLR1B POLR1C POLR1D POLR1E POLR1F POLR1G POLR2A POLR2B POLR2C POLR2D POLR2E POLR2F POLR2G POLR2H POLR2I POLR2J POLR2J3 POLR2K POLR2L POLR3A POLRMT POP1 POTEE POTEF PPAN PPAN-P2RY11 PPHLN1 PPIA PPIB PPIE PPIG PPIH PPIL1 PPIL2 PPIL3 PPP6R2 PPWD1 PQBP1 PRC1 PRDX1 PRDX2 PRDX4 PRKDC PRKRA PRMT1 PRP4K PRPF19 PRPF3 PRPF31 PRPF38A PRPF38B PRPF4 PRPF40A PRPF40B PRPF6 PRPF8 PRPH PRR3 PRRC2A PRRC2B PRRC2C PRSS23 PRSS56 PSEN2 PSIP1 PTCD1 PTK6 PTPMT1 PUF60 PUM3 PWP1 PWP2 PYM1 QSER1 RACGAP1 RAD23B RAI1 RALY RARS1 RBBP4 RBBP6 RBBP7 RBIS RBM10 RBM14 RBM14-RBM4 RBM15 RBM15B RBM17 RBM19 RBM22 RBM23 RBM25 RBM26 RBM27 RBM28 RBM3 RBM34 RBM39 RBM42 RBM5 RBM7 RBM8A RBMX RBMX2 RBMXL1 RBMXL2 RBMXL3 RCC1L RCN2 RECQL5 REXO4 RFC1 RFC2 RFC3 RFC4 RFC5 RICTOR RING1 RNF113A RNF13 RNF2 RNPC3 RNPS1 RP9 RPAP1 RPAP2 RPF1 RPF2 RPL10 RPL10A RPL10L RPL11 RPL12 RPL13 RPL13A RPL14 RPL15 RPL17 RPL17-C18orf32 RPL18 RPL18A RPL19 RPL21 RPL22 RPL22L1 RPL23 RPL23A RPL24 RPL26 RPL26L1 RPL27 RPL27A RPL28 RPL29 RPL3 RPL30 RPL31 RPL32 RPL34 RPL35 RPL35A RPL36 RPL36A RPL36AL RPL37 RPL37A RPL38 RPL39 RPL3L RPL4 RPL5 RPL6 RPL7 RPL7A RPL7L1 RPL8 RPL9 RPLP0 RPLP1 RPLP2 RPN1 RPN2 RPP30 RPRD1A RPRD1B RPRD2 RPRML RPS10 RPS10-NUDT3 RPS11 RPS12 RPS13 RPS14 RPS15 RPS15A RPS16 RPS17 RPS18 RPS19 RPS2 RPS20 RPS23 RPS24 RPS25 RPS26 RPS27 RPS27A RPS27L RPS28 RPS29 RPS3 RPS3A RPS4X RPS4Y1 RPS4Y2 RPS5 RPS6 RPS7 RPS8 RPS9 RRBP1 RRP1 RRP12 RRP15 RRP1B RRP36 RRP7A RRP8 RRS1 RSBN1 RSBN1L RSF1 RSL1D1 RSL24D1 RSRC1 RSRC2 RTCB RTF1 RTRAF RUVBL1 RUVBL2 S100A4 SAFB SAFB2 SAP18 SAP30BP SART1 SAXO6 SCAF1 SCAF11 SCAF4 SCAF8 SCYL2 SDAD1 SDCBP SEMA3B SENP2 SENP3 SERBP1 SERPINH1 SETD2 SF3A1 SF3A2 SF3A3 SF3B1 SF3B2 SF3B3 SF3B4 SF3B5 SFN SFPQ SFSWAP SGSM1 SKIC2 SKIC8 SLC1A2 SLC22A24 SLC25A1 SLC25A10 SLC25A11 SLC25A13 SLC25A3 SLC25A31 SLC25A4 SLC25A5 SLC25A6 SLC3A2 SLC6A7 SLTM SLU7 SLX9 SMARCA1 SMARCA2 SMARCA4 SMARCA5 SMARCC1 SMC2 SMN1 SMN2 SMNDC1 SMU1 SNIP1 SNRNP200 SNRNP27 SNRNP40 SNRNP70 SNRPA SNRPA1 SNRPB SNRPB2 SNRPC SNRPD1 SNRPD2 SNRPD3 SNRPE SNRPF SNRPG SNRPN SNU13 SNW1 SOAT1 SON SOWAHA SPATS2 SPATS2L SPEN SPOUT1 SPPL3 SPTAN1 SPTY2D1 SQSTM1 SRBD1 SREK1 SREK1IP1 SRGAP1 SRP14 SRP19 SRP68 SRP72 SRP9 SRPK1 SRPK2 SRPK3 SRRM1 SRRM2 SRRT SRSF1 SRSF10 SRSF11 SRSF12 SRSF2 SRSF3 SRSF4 SRSF5 SRSF6 SRSF7 SRSF9 SSR1 SSR3 SSR4 SSRP1 STAMBPL1 STAU2 STOML2 STT3A STYK1 SUB1 SUGP1 SUGP2 SUPT16H SUPT4H1 SUPT5H SUPT6H SURF6 SUV39H1 SUZ12 SYF2 SYMPK SYNCRIP TAF1 TAF10 TAF11 TAF12 TAF13 TAF1D TAF1L TAF2 TAF3 TAF4 TAF4B TAF5 TAF6 TAF7 TAF8 TAF9 TAF9B TASOR TBL2 TBL3 TBP TBPL2 TBX4 TCEA1 TCEA2 TCERG1 TCF20 TCOF1 TDRD3 TECR TENT4B TEX10 TFB1M TFIP11 TGFBR3 THAP11 THEM6 THOC1 THOC2 THOC3 THOC5 THOC6 THOC7 THRAP3 THSD7A TIAM1 TIMM13 TIMM50 TIMM8B TJP2 TMA16 TMCO1 TMEM26 TMEM33 TMOD3 TMPO TNFAIP1 TNFRSF10B TNRC18 TOE1 TOP1 TOP1MT TOP2A TOP2B TOP3B TOPORS TPX2 TRA2A TRA2B TRAP1 TRIM21 TRIM26 TRIM27 TRIM28 TRIM56 TRIM7 TRIP13 TRMT10C TRMT1L TRPC1 TSGA10IP TSLIG3A TSPYL1 TSR1 TSSK2 TUBA1A TUBA1B TUBA1C TUBA3C TUBA3D TUBA3E TUBA4A TUBA8 TUBAL3 TUBB TUBB1 TUBB2A TUBB2B TUBB4A TUBB4B TUBB6 TUBB8 TUFM TXNDC11 TXNL4A U2AF1 U2AF1L4 U2AF2 U2SURP UBA52 UBAP2L UBB UBC UBL5 UBTF UFM1 UHMK1 UPF3B URB1 URI1 USP10 USP24 USP36 USP39 USP42 UTP14A UTP14C UTP18 UTP23 UTP3 UTP4 VASH2 VIM VIRMA VRK3 WASF3 WBP11 WBP4 WDR18 WDR3 WDR33 WDR36 WDR74 WDR75 WDR76 WDR82 WHRN WRAP53 WTAP XAB2 XIRP2 XPC XPO1 XPO5 XRCC5 XRN2 YBX1 YBX2 YBX3 YTHDC1 YTHDC2 YWHAB YWHAE YWHAG YWHAH YWHAQ YWHAZ ZC3H11A ZC3H13 ZC3H14 ZC3H18 ZC3H4 ZC3HAV1 ZCCHC10 ZCCHC17 ZCCHC8 ZFC3H1 ZFP1 ZMYM1 ZMYM4 ZMYND11 ZNF280B ZNF280C ZNF280D ZNF281 ZNF326 ZNF451 ZNF512 ZNF593 ZNF616 ZNF638 ZNF655 ZNF830 ZNF839 ZRANB2
Column: mmc1.xlsx-CRAPOME_filtered_scatter-GENE
Caption: Supplemental Table S1

Genes (197): AARS1 ABLIM1 ACLY ACSL4 ACTN1 ACTN4 ACTR2 ACTR3 AFAP1 AHCY AKR1B1 ALDOA ANXA2 ANXA5 ARPC1B ARPC2 ARPC3 ARPC4-TTLL3 ASS1 ATIC ATP1A1 ATP2B1 ATP5F1A ATP5F1B ATP5F1C BASP1 BIRC2 C1orf35 CAD CAMK2G CANX CAPZA1 CAPZB CCT2 CCT4 CCT5 CCT6A CCT7 CCT8 CFAP20 CFL1 CKB CLIC1 COPB1 COPB2 COPG1 CORO1B CORO1C CPNE8 CTPS1 DBN1 DCD DNAJA2 DNAJB11 DSG1 DSP EIF3A EIF3B EIF3C EIF3D EIF3E EIF3F EIF3G EIF3H EIF3I EIF3K EIF3L EIF3M EIF4E EIF4G1 ENO1 EZR FASN FLII FLNA FLNB FSCN1 G6PD GAN GANAB GART GCN1 GDI2 GFPT1 GNA11 GNAI3 GNAS GNB2 GNB4 GPI GRPEL1 GSN HNRNPUL1 HSP90AA1 HSP90B1 HSPA4 IMPDH2 IPO7 ITPR1 ITPR3 ITPRID2 JUP KPNB1 LANCL1 LDHA LDHB LIMA1 LMO7 LRPPRC LTF LUC7L2 MDH2 MISP MPRIP MSN MVP MYCBP2 MYO18A MYO1B MYOF NEXN NIBAN2 NUDT21 NUP107 NUP155 NUP160 NUP188 NUP205 NUP210 NUP214 NUP62 NUP85 NUP88 NUP93 NUP98 P4HB PABPC4 PAICS PCMT1 PDCD6IP PDIA6 PFAS PFKP PFN1 PGAM1 PGK1 PHB1 PHB2 PKM PKN2 PLS3 POR PPIL4 PPP1R12A PPP1R18 PPP1R9A PPP1R9B PPP2R1A PPP2R2A PRDX6 PTBP1 RACK1 RAE1 RAN RDX RHOA RPSA RRM1 SDHA SHMT2 SLC16A3 SLC7A5 SND1 SNX9 SPECC1 SPTBN1 SPTBN2 STRAP SVIL SYNPO TAF15 TARS1 TCP1 TFRC TJP1 TKT TPI1 TRAF2 UBA1 VARS1 VCP VDAC1 VDAC2 WDR1 XIAP XRCC6 YES1
Column: mmc1.xlsx-IP_Data_Fig_1b_updated-Protein
Caption: Supplemental Table S1

Genes (198): AARS1 ABLIM1 ACLY ACSL4 ACTN1 ACTN4 ACTR2 ACTR3 AFAP1 AHCY AKR1B1 ALDOA ANXA2 ANXA5 ARPC1B ARPC2 ARPC3 ARPC4-TTLL3 ASS1 ATIC ATP1A1 ATP2B1 ATP5F1A ATP5F1B ATP5F1C BASP1 BIRC2 C1orf35 CAD CAMK2G CANX CAPZA1 CAPZB CCT2 CCT4 CCT5 CCT6A CCT7 CCT8 CFAP20 CFL1 CKB CLIC1 COPB1 COPB2 COPG1 CORO1B CORO1C CPNE8 CTPS1 DBN1 DCD DNAJA2 DNAJB11 DNAJC10 DSG1 DSP EIF3A EIF3B EIF3C EIF3D EIF3E EIF3F EIF3G EIF3H EIF3I EIF3K EIF3L EIF3M EIF4E EIF4G1 ENO1 EZR FASN FLII FLNA FLNB FSCN1 G6PD GAN GANAB GART GCN1 GDI2 GFPT1 GNA11 GNAI3 GNAS GNB2 GNB4 GPI GRPEL1 GSN HNRNPUL1 HSP90AA1 HSP90B1 HSPA4 IMPDH2 IPO7 ITPR1 ITPR3 ITPRID2 JUP KPNB1 LANCL1 LDHA LDHB LIMA1 LMO7 LRPPRC LTF LUC7L2 MDH2 MISP MPRIP MSN MVP MYCBP2 MYO18A MYO1B MYOF NEXN NIBAN2 NUDT21 NUP107 NUP155 NUP160 NUP188 NUP205 NUP210 NUP214 NUP62 NUP85 NUP88 NUP93 NUP98 P4HB PABPC4 PAICS PCMT1 PDCD6IP PDIA6 PFAS PFKP PFN1 PGAM1 PGK1 PHB1 PHB2 PKM PKN2 PLS3 POR PPIL4 PPP1R12A PPP1R18 PPP1R9A PPP1R9B PPP2R1A PPP2R2A PRDX6 PTBP1 RACK1 RAE1 RAN RDX RHOA RPSA RRM1 SDHA SHMT2 SLC16A3 SLC7A5 SND1 SNX9 SPECC1 SPTBN1 SPTBN2 STRAP SVIL SYNPO TAF15 TARS1 TCP1 TFRC TJP1 TKT TPI1 TRAF2 UBA1 VARS1 VCP VDAC1 VDAC2 WDR1 XIAP XRCC6 YES1
Column: mmc1.xlsx-IP_Data_Fig_1b_updated-Protein_1
Caption: Supplemental Table S1

Genes (41): AAAS ACTN4 ANXA2 AP2A1 AP2B1 CLINT1 CLTA CLTB CSE1L EIF3C EIF3D EIF3L GLE1 KPNB1 MYOF NDC1 NUP107 NUP133 NUP155 NUP160 NUP188 NUP205 NUP210 NUP214 NUP35 NUP54 NUP58 NUP62 NUP85 NUP88 NUP93 NUP98 OGT PICALM PKM RAE1 RAN RANBP2 RANGAP1 SPTBN1 TMEM209
Column: mmc1.xlsx-IP_Data_Fig_2c_updated-Gene
Caption: Supplemental Table S1

Genes (41): AAAS AP2A1 AP2B1 CLINT1 CLTA CLTB CSE1L EIF3C EIF3D EIF3L EIF4A3 GLE1 KPNA2 KPNB1 MYOF NDC1 NUP107 NUP133 NUP155 NUP160 NUP188 NUP205 NUP210 NUP214 NUP35 NUP42 NUP54 NUP58 NUP62 NUP85 NUP88 NUP93 NUP98 PKM RAE1 RAN RANBP2 RANGAP1 SPTBN1 TMEM209 XPO1
Column: mmc1.xlsx-IP_Data_Fig_2c_updated-Gene_1
Caption: Supplemental Table S1

Paper: PMC9168619
